Gene lists read by software from the paper's tables and supplementary files (Rummagene). Names were converted to human gene symbols, whatever the organism studied; row order is not kept.

Genes (8): F3 F5 ATP5PF F10 F2 F9 F8 F7
Column: pharmaceutics-17-00376.nxml-Table_1-No

Paper: PMC11945406
